Source: Rummagene, which extracts columns of genes from supplementary tables. Genes are given as human symbols even where the study used another organism, and not in the table's order.

Genes (22): UGT2B4 UGT1A3 HTR2B HTR2A DRD5 DRD4 UGT1A1 AR UGT2B7 HTR2C DRD1 UGT1A4 UGT1A10 HTR1B SHBG IGF1R MAOA CYP19A1 MAOB FOS DRD3 DRD2
Column: 13018_2023_3842_MOESM3_ESM.xls-Sheet1-DrugBank
Caption: DrugBank database, 1198 targets from the GeneCards database, 45 targets from the OMIM database, **3**  Additional file 3. The gene targets of osteoporosis

Genes (26): IGFBP2 CTSK PTH1R SRC CA2 VDR FDPS SOST ESR1 LTB4R DKK1 CALCR IGFBP1 PTH2R CNR1 IGFBP3 STS GLP2R PTH CASR AR IL3RA CNR2 TNFSF11 PTGER2 PGR
Column: 13018_2023_3842_MOESM3_ESM.xls-Sheet1-TTD
Caption: DrugBank database, 1198 targets from the GeneCards database, 45 targets from the OMIM database, **3**  Additional file 3. The gene targets of osteoporosis

Genes (1069): KITLG TMEM270 NCAM1 AHSG SRP19 SEMA3A KIF1A LCT HLA-DQA2 MMACHC ACP1 IL2RA BAZ1B IRS1 HFM1 CBX5 COPB2 HLA-A WNT10B TINF2 STAT1 PDE8B H2AC18 CNR1 SPRY4 TBCK FTO GNAS MPP7 CDKN1B PSAP AXIN1 SMN1 SETDB1 GAST TNF NR0B1 MYC LRP6 UQCRFS1 DKC1 CA2 IGF1 COL7A1 P4HB TRAF6 PCCA IFNA2 CTDP1 PROK2 FCHO1 MAGEL2 CUL1 AXIN2 HEYL NHP2 APOE POF1B PIGG FNDC5 ITGA2B CXCL12 SBDS MESD GSR PEX1 GC TG MSX2 VCP FGF23 GNPTG TYR TBC1D20 TRIP11 FKBP6 AGA THSD7A WNT1 IFT43 CDH23 TNFRSF10A RAB6A ADAMTS19 COL3A1 NUP210 LIFR SLC7A8 B3GAT3 SRC JAGN1 CAT SLC10A1 POLD1 GNAI2 EXO1 PTPN2 PLCB3 ATM IGF2R AGTR1 PTH CHEK2 GSTM1 VWF SSTR5 TSEN2 FOXO1 NPY MED12 PDE4A RPL11 ETS1 METTL27 CYP1A2 IBSP NSD2 B2M CCL2 BNC1 IL9 TWIST1 CTLA4 RAD51 USB1 TTR HLA-B BMP6 LPCAT2 CIITA EIF4H ZDHHC13 RAB3GAP1 UGT2B17 OGN WDR19 TPD52 PRKAR1A PLOD1 RUNX1 MPO PRKDC NCF1 CYP11A1 PIK3CA PEPD SMARCD2 GPT TSEN54 MSH4 NPPB TRPV6 FKBP14 NPM1 ATP7B SCG2 CRHR1 FOXO3 FOS ADAMTS1 EFEMP2 TP53 TMEM64 ALPP AKT1 CSRNP3 FAT4 CLEC16A IL37 GHR NRAS CLCN5 PPARG PDIA2 KDR INSL3 SRPRA PRDM5 TFR2 ANTXR2 NR1H4 PAX5 RSPO3 HSPG2 PSMC3IP PURA TENT5A GLB1 AFF3 CSF1 IGFBP5 CELA3B MESP2 WNT5A TRAPPC2L BANF1 GTF2IRD2 APH1A TBC1D8 PEX5 HJV CSF3R RAD52 NR5A2 SC5D MTX2 BCKDHB HEY1 DMP1 SOST DNAH8 SH3PXD2B SFRP4 CEBPA FLT3 TNFRSF1A HSPA5 RECQL4 TMCO1 NAGLU COL10A1 HERC2 MC4R TNFAIP3 CREB3L1 ANXA2 BCL7B LHX4 PRODH IFT52 ERCC5 IL3 ACKR2 DDR2 UPF1 HELLS ALOX12 HNF4A CYP27B1 BMP7 MSH5 GATA4 SPP1 SIGLEC15 PEX6 SMPD1 TRH SRSF2 TIPE2 IL18R1 C12orf57 ALDH2 RXRA KCNJ11 CXCR4 IAPP IGFL3 TLR4 PTK2B SOD1 MTNR1B CBX2 SRY LAMA3 GUSB MEF2C FOXP3 ZFPM2 CRH AIP RUNX2 FLRT3 WT1 WNT3 WRAP53 PHKB LRP2 CYP17A1 SLC19A1 MAP3K1 SOX9 EGF SOX4 LGR4 TERF2 EXT2 MST1 BDNF PSMC6 ZYX PRPF3 TYROBP PLOD2 RTEL1 TSC22D3 MMP2 SP7 COMP ACTB FGFR2 SPIDR USP9X NOS3 ACE CYP2R1 ZNF239 COLEC10 SLC2A2 CSF2 BRCA1 RBX1 ARHGEF3 ACD DUSP6 IRF6 FOXL2 NLRP3 SLC37A4 CFTR M6PR AVP GAA HBB DMRT3 TNFRSF25 BMP15 SERPINE1 SLC7A7 GORAB TGFB1 IL7 GNRHR TMEM60 DPAGT1 CTC1 RAB3GAP2 GPR35 SLC10A2 FGFR3 PEX3 XYLT1 IGFBP4 SLC26A2 CCR6 CYP1A1 PTH1R FTCDNL1 IFITM5 RECQL5 SERPINA6 RECQL TERF1 GHRH MECOM DOK6 IL16 KCNJ8 MRPS22 GAD2 STAG3 GRHL3 ELANE EIF2B2 LRP5 TCN2 COL4A5 SOX10 JUN SHANK1 ZP2 BRCA2 ANXA1 ALB VDR SKP1 JAG1 HPX PEX12 SPP2 GGT1 WWOX HSD3B1 AAGAB SIM1 IL12A FDPS KHDRBS3 AFP ENPP1 WFS1 IDUA BGLAP SCG5 SMAD7 DRD2 GNB1 PNLIP IGFBP3 SEM1 WNT16 ADAMTSL1 LTA B4GALT7 CASR CSK AMH MYLK HLA-E IL1R1 POLG PARP1 IL33 LAMB3 SLC6A4 UGT1A1 WLS GLIS3 LETM1 CSF3 CTBP1 TRPV4 SLC30A8 ASCC1 KISS1R ABCC8 CER1 TCOF1 CALCR WRN GGCX FBN2 ZSWIM7 POMC CHD7 ACE2 NBAS MECP2 SNRPN IL1A GBA1 SMN2 DLX5 IGFBP1 FGFR1 COMT CDX2 ARMC5 SIRT6 ZNF469 FSHB IRF5 RUNX3 DPP4 SERPINA7 SGO2 F3 FZD4 NPC1 CPLX1 WDR90 PFAS ESR2 IL18 CD320 CD40 SPTBN1 FOSL1 TGM1 LRP4 CCL4 RET CLIP2 YAP1 CLASP1 LDLR MSX1 KREMEN1 TRMT10A TCF7 MPL RBP4 CYP3A4 IL1RN CST3 PPARGC1A MMP13 SFMBT1 SPO11 FGF8 CRY2 DNAH9 OCA2 NOG BRDT JAG2 FGF19 CGA MITF LRP8 NSD1 ITLN1 NFIX COPZ1 KDELR2 SELE TAC3 FGF17 PUM1 ARSB PRTN3 POU1F1 CYP27A1 VKORC1 MAP2K1 CCN6 WDR11 CD8A COL1A2 CA10 HDAC4 FLNB HEY2 ELN LAMC2 SOX3 P2RX7 NIPA2 PREPL IGF1R NFATC1 EPO STX1A FN1 MTR LPL PYGL LARS2 CYB5A SPARC MALT1 WDR35 TET2 RPL10 CTNNB1 OPA1 NHERF1 TBL2 SOD2 VAMP7 MMP8 HMGA2 STX3 IL17A HDC KCNMA1 BUD23 DKK1 STAT3 MMP3 ADIPOQ AMER1 SERPINC1 PTEN DLL1 PIGT PRKCB DMRT1 FEN1 IL6ST SLC25A4 CRTAP UROS PTGER4 GH1 ASXL2 FGF2 HSD11B2 SOX6 PROP1 HLA-DQA1 CCR3 ERCC3 TNFRSF11A SHH CAVIN1 IGFBP2 PTPN22 SLC34A1 ABCB11 MGP CA8 ANAPC1 SMOC1 FKBP10 TNFRSF11B TSEN15 GALNS COL9A1 LHCGR IL1B VIP DHX9 FASLG IL1RAPL2 SLC25A19 HESX1 S100A4 ZBTB40 VNN1 RRM2B IL12RB1 SUPT3H F5 BRIP1 HLA-DQB1 GDF9 PRSS3 FAM3C POU2AF1 ABCC2 GCG CYP1B1 ASS1 ASL HEXA GREM2 NELL1 FLNA KL EBF1 TCIRG1 APBB1 CXCL8 NDUFAF1 ICAM1 ATF4 GMPPA CSF1R TFRC APC DLL3 BGN TXNRD1 CD44 TNFSF10 GCM2 CD40LG MEN1 ERCC8 NGLY1 DNAJC21 LRRC4C PEX19 IER3IP1 HSPB1 INSR NDP ERCC2 NR3C1 CD4 P3H1 RICTOR TRPV1 EIF2AK1 RIGI TNFSF15 FMR1 IFNA1 GTF2I MACROD2 CALCA EIF4B FOXA2 BLM ESR1 ABCC9 RPA1 NDN NUDT10 ADRB3 TCF4 CCDC170 EIF2AK3 CASP3 PRL MC2R SLPI DLX3 CCR2 SAA1 PEX16 KISS1 TREM2 GK TTF2 POLG2 LIF EGFR CYP7A1 CD79A ACAN ERCC6 DBP GATA1 F2 MINDY4 IL1R2 RIN2 LEP ANTXR1 GPAA1 RAP1A AVPR1B PDGFRA MCM8 ALPL TSEN34 PON1 AR BRSK1 TCF12 AAAS PTX3 PPIB MARK3 APOB SYK USF3 NR1H2 CRYAA SLIT3 IL11 HLA-C PHKA2 TRPS1 NUP107 MLXIPL IL17RD PRKCQ NOP10 PROKR2 BMP1 ALDH7A1 ANKH IL4 UBE2Q2 MYO5B IL21R ITGA2 PEX14 FBN1 TOM1 RARRES2 VPS53 B3GALT6 GJB2 OTX2 CD80 ZBTB20 SMS ADAMTS2 NOTCH3 SMAD4 USP8 SLC19A2 TPO GHRL SLC34A3 BMP4 FBXO5 SPIB ALDH18A1 PDE11A TGFBR1 LEPR PRKACA TF CTSK TGFBR2 LTBP2 PLS3 SSTR1 HAMP CNR2 CANT1 DHX37 RMND5B SLC7A6 SLC11A2 PTGS2 SHBG CCND1 MND1 IL13 SLC17A5 TP63 SYPL2 ADAMTS4 KIT CBL PHKG2 ERN1 RAD51C XYLT2 SLC22A11 TNFRSF8 HLA-DRB1 MEPE HROB MCM9 HSD11B1 GSTT1 SFRP1 NOD2 NPAP1 OSBPL1A KHDRBS1 HSD17B4 FANCA HMGCR TMPPE SCT PGAP3 VPS37D ATP5PO OFD1 MTHFR OTC THPO ADM IGFBP6 INS POLR3H NBN DHH PHGDH BCL2 NSMF ACP5 NEU1 POLR1D SEPSECS GALNT3 SMAD3 MKRN3 IL2 MAPK1 JAK2 RPL21 CLCN7 PLEKHG1 FBXO33 MMP9 HGF PDLIM4 SIL1 STARD3NL ASXL1 RARG PCCB TRAPPC11 TRPC3 FUT2 CPE REC8 SEMA4D PEX26 MKI67 ASAH1 CCK OSTM1 TACR3 IL10 SIRT1 KRAS LIMK1 LTF PMM2 CDC73 CP SGMS2 ICOSLG TGFB2 CALR SST LMX1B RETN CYP19A1 PTGS1 IFT122 NNMT PARN SCYL1 IGF2 SMAD2 PLCB4 U2AF1 STK11 PLAU PYCR1 HP TJP2 PRKACB FBLN5 ATF6 POSTN EIF2AK4 CALB1 SERPINF1 PGBD3 AIRE GALK1 CRP THSD4 RBPJ CCR9 LFNG STN1 FBXW7 HMOX1 COL2A1 WNT4 WNT3A PTHLH PEX10 PTPRD TERT STAR CD36 PRLR STAT5A SATB2 TGM2 INSL6 PPARGC1B POR G6PC1 HS6ST1 ADAMTS6 TCF7L1 LEF1 LMNA TRAPPC2 SLC12A3 ERCC1 WNK1 NR5A1 AEBP1 SP1 SLCO2A1 AGL PRDM2 TONSL MMEL1 FAS MTRR MTOR PYY ADCY10 CLCF1 HTRA1 ZMPSTE24 RFC2 NPHS1 SETD5 VPS13B MAEA CHST3 TNFSF11 IL17F GNRH1 SERPINH1 MBL2 RAD54L MYB LOX HPGD INPP5E ESRRA DNAJC30 NIPBL PGR GALT EXT1 HFE VCAM1 TNFRSF1B TMEM165 OXT GLI2 IFIH1 NOS2 SERPINA1 WDR37 POLE F12 SMAD9 NRIP1 CBS FSHR IFNG PRKACG GNPTAB PEX13 MMP1 RHOA NFE2L2 NFKB1 FRZB TRPV5 RYR1 GSN CDKN1C NELFA BMP2 TNPO3 TMEM150B RAB18 UBXN11 SMAD1 DCN ADAMTSL2 ATP7A ATP6V0A2 PEX2 THRB THRA CYP24A1 CYP46A1 IL31 NF1 AFF2 SIRT3 GDF11 CRIPTO SLC40A1 STAT5B SQOR IL15 PEX11B MIF ADAMTSL3 COL1A1 CD14 PIGQ IFT140 MAPK3 IL6 HES7 PDGFRB TBX19 HSD3B7 OCRL DNMT3A NR1I3 VEGFA UROD MMP14 EDN1 VLDLR NOTCH1 NR1I2 PHEX TWNK GTF2IRD1 IRS2 LPA CYP21A2 NOTCH2
Column: 13018_2023_3842_MOESM3_ESM.xls-Sheet1-GeneCards_database
Caption: DrugBank database, 1198 targets from the GeneCards database, 45 targets from the OMIM database, **3**  Additional file 3. The gene targets of osteoporosis

Genes (12): NHERF1 WNT1 PLS3 PDLIM4 UGT2B17 SLC17A2 LRP5 CALCR COL1A2 SLC34A1 COPB2 COL1A1
Column: 13018_2023_3842_MOESM3_ESM.xls-Sheet1-OMIM_database
Caption: DrugBank database, 1198 targets from the GeneCards database, 45 targets from the OMIM database, **3**  Additional file 3. The gene targets of osteoporosis

Paper: PMC10354906
